Source: Rummagene, which extracts columns of genes from supplementary tables. Genes are given as human symbols even where the study used another organism, and not in the table's order.

Genes (148): ABHD17C, ACOT7, ALYREF, ARHGAP9, ARTN, ASF1B, ATAD2, B4GALNT1, BLTP3A, BMAL1, C1QTNF2, CA5B, CALR, CAMK2N1, CAMTA2, CARHSP1, CCDC136, CCDC24, CCDC69, CCNE2, CCR1, CDC45, CDCA5, CDK1, CDK13, CDK2, CELSR1, CENPI, CFAP36, CLBA1, CLGN, DHCR24, DHFR, DIXDC1, DNAAF8, DNPEP, DUSP15, E2F2, E2F8, EAF1, ECE2, EFCC1, EIF4EBP1, ERCC6L, ERG, ERN1, ESCO2, EXO1, F2R, FAM111B, FAM91A1, FANCD2, FEN1, FHAD1, FILIP1, FKBP7, FOXM1, GINS2, GJC1, H1-2, H2AC6, H2AX, H2BC12, HAGHL, HAS3, HKDC1, HNRNPA1, HNRNPA1L3, HTATIP2, INHBE, INSIG1, IRF2BPL, JMY, KCTD15, KHK, KIF15, KIF18B, KIF22, KIF7, KIFC1, LAMP3, LDLR, LMNB1, MAFF, MCM10, MCM2, MCM5, MCM6, MCM7, MKI67, MTX3, MXD4, MYBL2, NARF, NCAPH, NT5DC2, NUSAP1, OSBPL6, OSCAR, OXNAD1, P2RX4, P2RX7, PBK, PCLAF, PCNA, PDE4D, PEX11G, PFKFB4, PIMREG, PKMYT1, POLA2, POLH, PPP1R15A, PRTG, PTMA, PTPRF, PXK, RAB39B, RAD51, RAD51AP1, RAG1, RALA, RECQL4, RELB, RGS19, RRM2, SAC3D1, SAMD1, SGTB, SKA3, SLC25A37, SLC4A11, SPC24, SPC25, STMN1, STRIP2, TGFBR3, TICRR, TJP2, TMEM268, TTC39C, TUBB4B, TUBE1, UHRF1, WDR76, XRCC2, ZNF367, ZWINT
Column: noae278_suppl_supplementary_file_s6.xlsx-in_LNZ308_diff_reg_genes-Expression

Paper: PMC12083232
